Paper: PMC11848383
Gene lists read by software from the paper's tables and supplementary files (Rummagene). Names were converted to human gene symbols, whatever the organism studied; row order is not kept.

Column: ALZ-21-e14413-s003.xlsx-Table_S2-Unnamed_1
Genes (103): ACHE AGRN ANXA5 BACE1 BASP1 BDNF CALB2 CCL11 CCL13 CCL17 CCL2 CCL22 CCL26 CCL3 CCL4 CD40LG CD63 CHI3L1 CHIT1 CNTN2 CRH CRP CSF2 CST3 CX3CL1 CXCL1 CXCL10 CXCL8 ENO2 FABP3 FCN2 FGF2 FLT1 FOLR1 GDNF GFAP GOT1 ICAM1 IFNG IGF1 IGFBP7 IL10 IL13 IL15 IL16 IL17A IL18 IL1B IL2 IL33 IL4 IL5 IL6 IL6R IL7 IL9 KDR KLK6 MAPT MDH1 MME MSLN NCAM1 NEFH NEFL NGF NPTX1 NPTX2 NPTXR NPY NRGN PARK7 PDGFRB PDLIM5 PGF PGK1 POSTN PRDX6 PTN REST S100A12 SAA1 SFRP1 SFTPD SLIT2 SNAP25 SNCA SOD1 SQSTM1 TAFA5 TARDBP TEK TIMP3 TNF TREM1 TREM2 UCHL1 VCAM1 VEGFA VEGFD VSNL1 YWHAG YWHAZ
